Paper: PMC7422540
Source: Rummagene, which extracts columns of genes from supplementary tables. Genes are given as human symbols even where the study used another organism, and not in the table's order.

Column: WJG-26-4240.nxml--Dysregulation
Caption: tumor suppressive lncRNAs can regulate their target genes by acting as ceRNAs to sponge miRNAs[**1**]  Long noncoding RNA-mediated competitive endogenous RNA network in hepatocellular carcinomaUp-regulatedBmi-1FOXC1FLOT1ZEB1Down-regulatedSOX11PTENc-Met-Akt pathwayHMGA2 and c-MycCDK1CCNE1METHMGA2Rab11aUSP22VEGF-API3K/Akt pathwayHIF-2αPBX3RECKTP53INP1RAD18
Genes (14): HMGA2, ZEB1, SOX11, RECK, TP53INP1, USP22, RAD18, PBX3, PTEN, CDK1, CCNE1, FOXC1, MET, FLOT1
